Paper: PMC11217367
Source: Rummagene, which extracts columns of genes from supplementary tables. Genes are given as human symbols even where the study used another organism, and not in the table's order.

Column: 41467_2024_49644_MOESM4_ESM.xlsx-Supp_Table_1-Unnamed_7
Genes (5): PTGER1, PTGER3, PTGER4, SERPINF2, TFF2
